Paper: PMC8773999
Source: Rummagene, which extracts columns of genes from supplementary tables. Genes are given as human symbols even where the study used another organism, and not in the table's order.

Column: cells-11-00292.nxml--Gene
Caption: an altered abundance upon hypoxic conditions exclusively in MM cell lines are summarized in **Table 3**  Significant hypoxia-regulated proteins in Multiple Myeloma cell lines LP-1, OPM-2 and RPMI-8226JCHAINLGMNEGLN1HMOX1RRM1KDM5CSARS1ISOC1PSPH
Genes (6): OSTF1, EGLN1, ADM, TBP, LGMN, H4C1

Column: cells-11-00292.nxml--Protein_Name
Genes (9): ISOC1, EGLN1, RRM1, KDM5C, LGMN, SARS1, JCHAIN, HMOX1, PSPH
